Paper: PMC10781451
Gene lists read by software from the paper's tables and supplementary files (Rummagene). Names were converted to human gene symbols, whatever the organism studied; row order is not kept.

Column: aging-15-205353-s001.xlsx-cellMarker-Supplementary_File_1_The_human_CellMarker_used_for_cell_annotation
Caption: were artificially annotated based on Marker genes, in combination with results from published literature (**Supplementary File 1**)
Genes (767): ABAT, ABCA1, ABCB1, ABCD1, ABHD3, ABTB1, ACADM, ACAP1, ACP5, ACTG1, ACTN4, ACTR3, ADA2, ADAM12, ADAM28, ADAM8, ADAMTS12, ADAMTS3, ADCY9, ADGRE1, ADGRE3, ADRM1, AHCYL1, AHCYL2, AHNAK, AHSA1, AICDA, AIF1, AIM2, AKNA, AKR7A3, AKT3, ALCAM, ALDH1A2, ALDH3A2, ALDH9A1, ALOX15, AMPD2, AMT, ANK1, ANKRD22, ANXA5, APOBEC3A, APOL3, AQP3, AQP9, ARHGAP10, ARHGAP15, ARHGAP25, ARL1, ASB2, ASGR1, ASGR2, ATIC, ATM, ATP10D, ATP5F1A, ATP5F1B, ATP5MG, ATP6V1A, ATP6V1B2, AXL, B3GALNT1, B3GALT2, B3GAT1, BACH2, BASP1, BBS12, BCL11B, BCL2, BCL2L1, BCL6, BIRC3, BIRC5, BLK, BMI1, BRIP1, BST1, BST2, BTN2A2, BTN3A2, BTNL8, BZW2, C1GALT1C1, C1QB, C1QC, C1orf162, C1orf54, C2CD4A, C2CD4B, C3AR1, C5AR2, C5orf15, CA2, CALD1, CAMTA1, CAPG, CAPZA1, CARD8, CASP3, CASP5, CASQ1, CAVIN2, CBX6, CCDC88A, CCL1, CCL13, CCL14, CCL18, CCL20, CCL21, CCL23, CCL26, CCL3L1, CCL3L3, CCL4, CCL5, CCNA1, CCNA2, CCNB1, CCR2, CCR5, CCR7, CCR9, CCT6B, CD101, CD109, CD14, CD151, CD160, CD180, CD19, CD1D, CD2, CD200, CD207, CD209, CD22, CD27, CD300E, CD300LB, CD300LF, CD302, CD33, CD36, CD37, CD38, CD3D, CD3E, CD3G, CD4, CD40, CD47, CD48, CD52, CD53, CD55, CD59, CD6, CD63, CD68, CD69, CD7, CD70, CD72, CD79B, CD83, CD84, CD86, CD8A, CD96, CDA, CDC25C, CDC5L, CDC7, CDH2, CDH3, CDHR1, CDK5, CDK5R1, CDKN3, CEACAM3, CEACAM8, CEBPA, CENPF, CETN3, CFHR3, CFL1, CFLAR, CFP, CHRM3, CHST12, CHST15, CLCN5, CLEC10A, CLEC17A, CLEC1A, CLEC4A, CLEC4C, CLEC5A, CLEC7A, CLEC9A, CLIC2, CLIC3, CLTB, CMA1, CMKLR1, CNPY3, CNPY4, CNR1, CNR2, COL23A1, COL4A1, COL4A4, COL5A3, COX7A2L, CPA3, CPM, CR2, CREB1, CREB3L4, CREB5, CRTAM, CRTC2, CRTC3, CRYBB1, CSE1L, CSF1, CSF1R, CSF2, CSF2RA, CSF3R, CSNK2A2, CSRP2, CSTA, CSTB, CTBS, CTPS1, CTSD, CTSG, CTSS, CTSZ, CXCL1, CXCR1, CXCR2, CXCR4, CXCR6, CYBB, CYLD, CYP27A1, CYP27B1, CYRIA, CYTH1, DAB1, DAB2, DACH1, DAPK1, DAPK2, DAPP1, DARS1, DAXX, DAZAP2, DBNL, DCAF12, DDX17, DDX55, DEPDC5, DGKH, DHFR, DLC1, DLEU7, DLL4, DNAJC12, DOC2B, DOCK9, DPP4, DPYD, DRC2, DUSP14, DUSP2, DUSP6, DYNLL1, DYRK2, EGR3, EIF1, EIF3M, EIF4A1, ELMO2, ELMOD3, EMP1, EMP3, ENC1, ENG, ENPP1, ENTPD5, ERBB3, ESCO2, ETS1, EVI5, EXO1, EXOC6, EXOSC9, EZH2, F11R, F12, F13A1, FABP1, FABP5, FADD, FASLG, FBXO30, FCAR, FCER1A, FCER1G, FCGR1A, FCGR2A, FCGR2B, FCGR2C, FCGR3A, FCGR3B, FCN1, FCRL1, FCRL2, FCRL3, FCRL4, FCRL5, FCRL6, FCRLA, FERMT3, FES, FFAR2, FGF18, FGF2, FGF7, FKBP4, FLT3LG, FN1, FOSB, FOSL1, FOXP3, FPR1, FPR2, FRAT2, FRMD4A, FST, FSTL1, FTL, FUCA1, FURIN, FUT4, FUT5, FYN, FZD2, FZR1, GAB3, GABARAP, GASK1B, GATA2, GATA3, GATM, GBP3, GDE1, GEMIN6, GFPT2, GIPR, GLIPR1, GLS2, GLUD1, GM2A, GMPR, GNAI1, GNG7, GNLY, GPR137B, GPR18, GPR183, GPR25, GPR27, GPR65, GPRC5C, GPSM3, GPT2, GPX1, GRB2, GREM2, GRIN1, GSS, GSTA4, GUSB, GZMA, GZMH, GZMK, GZMM, HAL, HAPLN3, HAVCR1, HDAC9, HDC, HDGFL2, HELLS, HEY1, HIGD1A, HIVEP2, HK3, HLA-DMB, HLA-DOB, HLA-DPA1, HLA-DPB1, HLA-DQA1, HLA-DQA2, HLA-E, HNMT, HOXA1, HRH1, HS2ST1, HS3ST1, HSD11B1, HSPA4, HSPA6, HSPB6, HTR2B, HUNK, HVCN1, IARS1, ICAM2, ICAM3, IDH3A, IFI16, IFITM2, IFT80, IGF1, IGF2, IGFBP5, IGSF6, IKZF1, IL10RB, IL12A, IL17A, IL17C, IL17F, IL17RA, IL17RC, IL17RE, IL18BP, IL1RN, IL21R, IL23A, IL26, IL2RB, IL32, IL34, IL3RA, IL4R, IL5RA, ILDR1, INKA2, INPP5F, IRAG2, IRF1, ISM2, ITGA2B, ITGA4, ITGA9, ITGAL, ITGAM, ITGB1, ITGB2, ITGB4, ITIH2, ITK, IVNS1ABP, KANK2, KDM4C, KIF11, KIR2DL1, KIR2DL2, KIR2DL3, KIR2DS1, KIR2DS2, KIR2DS4, KIR2DS5, KIR3DL1, KIR3DL2, KIRREL3, KLF5, KLHL21, KLHL7, KLRC1, KLRF1, KLRG1, KNTC1, KRT23, KRT80, KRT86, L1CAM, LAIR2, LAMC1, LAMP2, LAMP3, LCK, LCORL, LDB3, LGALS1, LGMN, LILRA5, LILRB5, LIME1, LIPA, LMNB1, LONRF3, LRP1, LRRC32, LRRC42, LSP1, LST1, LTC4S, LTK, MAGED1, MAK, MAN1B1, MAPK7, MARCKSL1, MARCO, MBP, MC5R, MDH1, METRNL, METTL21A, MFAP3L, MGAM, MICA, MICAL3, MICB, MINPP1, MLST8, MMD, MMP12, MMP15, MMP25, MNDA, MOCOS, MPL, MPZL1, MRC1, MS4A1, MS4A2, MS4A6A, MSRB1, MYC, MYL6B, NAA16, NCAM1, NCF1, NCOA4, NCR1, NCR2, NDUFB9, NEFL, NFATC2IP, NFKBIA, NIBAN3, NKG7, NME8, NOL11, NOS2, NOTCH3, NPL, NR4A3, NRP1, NRP2, NTRK1, NUCB2, NUF2, OFD1, OGT, OSBPL1A, P2RX5, P2RY10, P2RY14, PARVG, PDCD1, PDCD1LG2, PDCD6, PDE4B, PDE6C, PDGFRL, PDIA4, PDPN, PELO, PGGHG, PHLDA1, PHRF1, PIK3IP1, PILRA, PKD2L2, PKM, PLA2G4A, PLAU, PLEK, PNOC, PNPLA6, PORCN, PQBP1, PRC1, PRDX1, PROK2, PRSS23, PSAP, PSAT1, PSMC4, PTGDR2, PTGER2, PTGES2, PTGIR, PTGS1, PTGS2, PTRH2, RAB1A, RAB27B, RAB38, RAE1, RAET1E, RALB, RARA, RBMS3, RCSD1, RDX, REPS1, RETNLB, RETREG1, RGS1, RGS16, RHOA, RNASE2, RNASE3, RNF125, RNF128, RNF141, RPL37A, RPS24, RPS7, RPS9, RRAGD, RRP12, RTKN2, RUBCN, RUNX2, RYR1, S100A12, S100A4, S100A8, S100A9, SAMSN1, SAV1, SCG2, SDCBP, SEC14L1, SELE, SELL, SELP, SERTAD2, SETD7, SFXN3, SH2D6, SH3KBP1, SIGLEC1, SIGLEC10, SIGLEC14, SIGLEC5, SIGLEC6, SIGLEC7, SIGLEC8, SIGLEC9, SIK1, SIRPA, SIRPG, SIT1, SKAP1, SLA, SLAMF9, SLC15A3, SLC18A2, SLC25A37, SLC35B3, SLC6A4, SLC7A7, SMAD4, SMCO4, SNURF, SORL1, SOX5, SP100, SPCS3, SPIB, SPP1, SRA1, ST3GAL6, ST8SIA4, STAB1, STAC, STAP1, STAT5A, STAT5B, STEAP4, STX4, SYNM, TACSTD2, TAGAP, TAL1, TBX21, TCL1A, TEX264, TFEC, THBD, THUMPD2, TIGIT, TIMM13, TIPIN, TLR8, TLR9, TMBIM6, TMED2, TMPRSS3, TNFAIP2, TNFRSF10C, TNFRSF11A, TNFRSF17, TNFRSF1A, TNFRSF6B, TNFSF14, TNIP2, TOGARAM2, TOX4, TPK1, TRADD, TRAF1, TRAF3IP2, TRAT1, TREM1, TREM2, TREML1, TREML4, TRIB2, TSLP, TXNIP, TYRO3, UBA52, UBASH3A, UBD, ULBP1, UPK3A, UPP1, UQCRB, USP9Y, VCAM1, VIM, VNN1, VNN2, WIPF1, WNT5B, XPO6, XRCC6, YBX2, ZAP70, ZCCHC2, ZCRB1, ZEB2
